Paper: PMC11881555
Source: Rummagene, which extracts columns of genes from supplementary tables. Genes are given as human symbols even where the study used another organism, and not in the table's order.

Column: aac.00784-24-s0003.xlsx-Table_Legends-Table
Genes (18): RPS28, RPS13, RPS23, RPS15, FAU, RPS16, RPS25, RPS5, RPS21, RPS29, HTR1E, RPS17, RPS24, RPS26, RPS27, RPS18, RPS20, RPS19
